Gene lists read by software from the paper's tables and supplementary files (Rummagene). Names were converted to human gene symbols, whatever the organism studied; row order is not kept.

Genes (2013): LINGO3 SIRPA C17orf58 OR2I1 STAB1 TICRR PSMA2 KCNH8 PTGES3 MAGI2 SKA1 KLF2 MYL12B THOC6 ATXN10 H4C13 PRELID1 SLC25A5 BST2 EIF4A3 ENDOD1 AMBRA1 CACNA2D2 COX6C ZC3H7B OCIAD2 YWHAQ CORO1A UQCR11 PARP3 FUT1 SAFB CALR H2BC4 BID CSNK2B CLSPN MTCH2 AP3D1 GCN1 SF3B5 PDE12 SENP3 PPIF URGCP-MRPS24 PREB TOMM5 SLC71A1 ADCY5 CERK RAVER1 RINL NFIL3 EPHB3 ADPRS SGSM1 EML6 NFKB2 CTNS ATG3 TRIM25 NDUFAB1 GINS1 ARHGAP31 CHEK1 SEC14L5 EFR3B JPH2 CASP3 OGDH PFN1 EZH2 GSTK1 ZCCHC2 CHCHD3 EPSTI1 FCF1 PPP1R16B MX1 RIPK2 BLVRA XAF1 SDE2 CD274 BLTP2 GIPC3 SLC25A19 TMOD4 SNRNP40 PGRMC1 NCAPH SCX CPSF3 CFAP57 MED24 PDIA6 COA7 PSMD10 DPP3 ADGRB2 SNRPE KIF26A HELLS DBH NCF2 CASP7 TSC22D4 H2BC7 CSGALNACT1 MAN1C1 GNS EMC8 PPP1R14B UQCRH APOBEC3C TXLNA TREX2 DDX41 CTSO IGF1R SLBP TONSL POLE3 SNURF PSMF1 PTPN7 ANKFY1 XRCC6 DNPH1 AAGAB CRYM IFIT1 EPOP LAMP3 RAB1B LRRC42 PTGES3L-AARSD1 NOB1 DUT ARHGDIA GDPD2 EFCAB6 MRPL28 ANAPC11 CLP1 TAP1 KLHL14 BTF3 HMGA1 CLUH NIPA2 IP6K2 EBNA1BP2 MYH9 DLST ARHGEF18 SPMAP2 MND1 NRBF2 FDPS RASGRP2 SLC1A5 EHD4 SHD LYPLA2 MRPL33 SMIM30 M6PR TRIB2 PSMD7 H3C13 GTPBP4 STX4 BATF3 ACTA1 TRIM26 LSM5 ADAR MCM10 PFDN6 DRAP1 CDK4 PSMB6 EPPK1 STMN1 PTMS LANCL2 TMEM208 DESI1 MUC5B GYS1 RAB11FIP1 SHFL HNF4A INCENP PSMA3 WDR18 DNAJB6 PGD UCK2 SLCO2A1 ACO2 TPM4 MELK CARM1 GLA GRIPAP1 OTP NDUFS6 NEK2 CTSF TFRC CUBN PPA1 CCDC71L FOXM1 BRCA1 RCC1 IDH3B H3C7 PPIB COX6A1 MT2A ATP2B2 MLF2 VCP STX11 CDHR1 CHAC1 C4orf46 H4C12 TCP1 HDLBP SNRPA1 IER5L EIF6 AIFM1 FANCI RNPS1 YARS1 CANT1 HNRNPD CARS1 RFC4 SLC38A5 SAE1 EIF2B1 IARS1 ANP32B CHCHD4 KNSTRN MRPS22 CACNA1A RXFP4 CNDP2 HMOX2 ODC1 LARP1 PSMB7 CENPU PSMD2 FERMT3 KLF6 KPNB1 EFEMP2 ARID3A SRPRA KNOP1 SUMO1 PSMD8 STARD9 TMX2 ZYX RNASEH1 H2AC14 TLR4 PLK1 IL12RB2 PCNA PA2G4 UNC93B1 IFT172 AURKB ARHGAP11A LUZP1 EXD3 YBX1 KATNBL1 PPP5C SUPT5H APOBEC3G SLC3A2 GPRASP1 AGAP1 APEX1 TUBB4B ATAD3A CTNNBL1 HNRNPM RBM8A CHRNA4 RTP4 ZMIZ1 RBCK1 SLC7A5 HLA-A KCNH2 PTTG1 ACTR1A SEPTIN2 CCL4 GLDC TBX21 AIMP2 RAD23A SKA3 IRAK1 ESRRA PRRG4 FTSJ3 NMI MST1 ATP6V0D1 TBCA H1-4 UBAP2L PRDM1 IFITM2 PQBP1 PPIL1 NOP2 AGRN CDK5R1 PPP1R7 LMNB2 USP10 UQCRC1 SERBP1 MRPL40 SRF DIAPH3 CGAS PTBP1 MRPS12 MACC1 CDH23 LGALS3BP PRSS36 MSRB1 HSPA5 FKBP5 MCM5 MANF DENND2A ALDOA GTF2F1 MEA1 GNL3L MRPL58 ACTR3 ADGRE5 ACTB PRKCD DDX54 VDAC3 KCNAB2 IPPK CILP CTSL FLNB MLX MAP3K8 PSD4 PIM2 BAG1 PAX2 MFN2 ADAM11 PSMC2 PDHA1 TCTN3 PPT1 SYNGR2 LRRC41 DERL3 DTL PEDS1-UBE2V1 NEMP1 AARS1 YEATS2 MRPL11 NOP14 UHRF1 COPG1 NETO2 DLAT DCPS CALD1 CEBPB ABCA12 PPP4C DCHS2 PPAN ZCCHC18 PARP12 TMEM158 NFKBIB POLR1A SQOR RAD51 CAPNS1 CREB3L3 TNFRSF4 MLEC ITGAL CHMP5 PLIN3 CIMAP1B MPLKIP VARS1 CENPX EIF5A CXCL8 HSH2D RPIA POLDIP2 YIPF2 SLC71A2 SNRPD1 APRT TXNL1 KCNAB3 TAF13 PPM1K PRX YAF2 TLN1 AP2B1 NUCB1 IFI44 MRPL24 YWHAG SRD5A3 PLEKHO1 H3C11 SNU13 NFKBIA TOMM34 COL13A1 STIP1 POLR2J DHCR24 HRC SPEG PSMA4 SOX11 RFC2 SNRPB2 ACOX1 PROCA1 PRDM8 URM1 ENO1 RCN1 CAP1 HYOU1 COX10 IPO4 PDE4B PYCR1 TRAPPC1 CTLA4 SPOCK2 VWA3A ATP5F1B GTF2H3 KIF4A ZNF219 TIMM23 RRP1B MYL12A IFI6 FABP5 TMSB4X MRPS24 ZNF598 SOD2 SLCO4A1 SNRPA GLE1 TPI1 RSPH6A MRPL9 OAS2 FCGRT NR1H2 LARS2 NCAPG2 KCNB1 ZNFX1 RGS1 ESCO2 TOR3A BCL2A1 EMID1 TNIP2 NACC1 H2AC13 MLKL TXNIP TNFAIP3 GART TMED2 NFKBIZ PSMB2 CDR2L PGLS ARF3 PARP10 TALDO1 FEM1A TARS3 PEF1 DNAJB13 SPON1 ASF1B ZPR1 NUDT1 TNF DGKK RRP36 SFPQ PUF60 ECE1 DDIT4 PHF23 ARF4 FADD CAD TRAP1 SCCPDH ERVK3-1 RECQL4 CLTA TMEM109 ATP6V1E1 NSMCE2 PAX6 TBC1D10B OASL DNMT1 NUDC COPA NCAPD2 IFIT3 CHCHD2 UBA1 ATP5F1A ETFA IMPDH2 HINT2 MIEF1 DIABLO FCRL2 ELOA GLRX3 GRID2IP ELF4 PARP9 TIMELESS COMP PHF19 EIF2AK2 PGAP1 KARS1 MASTL RPL26L1 COPS3 PMF1-BGLAP GOT2 SNRPC WDR62 PRR13 FBXO7 PLEK NFAM1 NDUFA6 PPRC1 PKNOX2 DAD1 SPC25 TUBG1 SRSF1 CYRIB MICU1 SOCS1 EIF4G1 PARK7 NONO PNPO MYLK PPP6R1 ATIC TUFM KLF15 SLC6A13 FKBP1A SLC30A2 SRA1 ARPC4-TTLL3 ATF5 COL7A1 SLC18A3 MYT1L IMP4 KIFC3 PRDM6 PRDX5 ECPAS DUSP4 PML LYAR TFDP1 SORBS1 RAB7A RAB5IF SNX20 EIF2B2 NR4A2 MICB PGAM5 NOP16 LAMTOR2 LTAP1 RTL1 PRC1 SDK2 CISD2 VWA1 PPP1R8 ECSIT NT5C1B-RDH14 MLST8 DPEP2 TSFM AGPAT3 ME2 FIBP EMC6 CDC26 H2AZ1 RGS2 CSNK1G1 CHST12 NFE2L1 H3C8 ETV6 PSMD13 PSMC1 SSBP1 DDX39A KIF20A LGR4 SNRPB TYMP MAPK1IP1L SNF8 IFIH1 CFAP298-TCP10L LAG3 RAN CFAP100 DOHH ADRM1 STIL NPTX1 FAM43A N4BP3 AMIGO1 ADAMTS8 CS TXNDC5 RBM42 VMA12 FBLN2 ELFN2 DNAJC9 CACFD1 SANBR MTMR14 CMTR1 CHMP4A SND1 IRS2 TMED3 FOXP4 IDH2 TSR1 NOS3 ZWINT MRPL21 RPL12 COXFA4 HTT GRPEL1 ABCA7 TRIM28 NOC2L MYC CADPS VOPP1 RAP1GAP CORO2B KDM4A STAT6 CFAP298 PHB2 NUP205 CREM ATP5F1E ARHGEF4 CNNM3 COX7A2 ARF1 CYP51A1 CHRAC1 PRPF4 NT5C3A GEMIN5 MRPL16 IGBP1 CDC25A HIP1R CHMP1A DHX58 HNRNPF DNAJA4 CYCS NUCLEOLIN EARS2 BCL7B WDR12 GSS SORCS1 H2AC4 H2AC21 PMF1 TAP2 POLQ PSMD1 IRF4 RANBP1 AP4S1 CLN6 CFL1 U2AF2 RPA2 ARPC2 BLMH RRM1 TIMM21 HNRNPA2B1 HPRT1 OAS3 PSMA7 LPIN2 CYB5B FKBP11 LONP1 TARBP2 H2AC16 MTHFD1L CHCHD10 TNRC6C NDUFB3 GTPBP1 MYOD1 TMEM114 NKX6-2 TCF19 RAB8A RELB STOML2 H2BC5 PSME2 SIGMAR1 DPF3 NELFE PDIA3 EXO1 TUBA1B SLC17A7 BCL11B TARS1 KEAP1 BCAR3 INPP5B E2F3 SQSTM1 PKDREJ TRIM21 DUSP10 FRMD1 CCNE1 TSSC4 NRBP1 GRINA RACGAP1 SLC25A20 UBE2C VASP LIMK1 PRIM2 DAPK3 ATP5F1D PRMT1 MCM6 ZMAT2 BCL2L11 METTL1 PUS7 CTSD IL15RA MDH1 LY6E PPIA DCTPP1 TMED9 SLC6A16 RAB29 APEX2 H2AC17 CCT6A BCAT1 GNL2 CCL4L2 EIF3CL PSMD14 CNP CEACAM3 PLPPR3 LMAN2 SERPINB9 SAT1 SYT7 TEDC1 DDX27 NDC1 ABCG1 IL10RB ATP5MJ DBNDD1 RUVBL2 MCUR1 KHDRBS1 E2F4 PNPT1 TARS2 PTPN1 ASH2L METTL13 LSM4 PES1 PHYHIP FTL GMNN SLC6A20 IRF7 LBHD1 POP4 H4C11 NCOA4 PROM2 MSMO1 SZRD1 RBM3 P4HB NABP2 CXCR3 PROCR LRRC59 ETF1 PGK1 HJURP CRIP2 TIMM10 NXT1 NDUFB10 HMGN1 PLSCR1 ANKRD33B MYL6 NAA20 CHST11 PRPS2 PRR5-ARHGAP8 CHAF1A CDCA7 GAPDH WDR83 MRPS17 IFI44L PSMC3 UBFD1 SLC39A7 BANF1 ODF2 PITPNM3 AP1B1 HSPA9 GPR179 IMMT C1QBP NANS FNBP1 TIMM13 KHSRP ENTPD1 COQ5 WDR76 ENSA ATP5MK HSPD1 RPL22L1 ILF3 ZWILCH NPLOC4 FKBP4 SRM SPOP GUK1 GSTO1 RNF213 ZNF490 EIF4A1 CANX BOLA3 DYNC2H1 JAK3 ANP32A RAB37 IDH3G UTP11 SLC41A2 BATF TRIB1 CCT4 RGS10 UBB CBX6 SF3B2 UQCRFS1 NOP9 EEPD1 MXD3 MRPS16 CDC6 PSMC3IP TRIM22 ATP5MC3 ALYREF CFAP65 UBR7 HAX1 PIGX SLC16A1 TRIM14 KAZALD1 ELL AKR1A1 GGCT CUEDC2 PRPF19 FGF17 NUBP1 NUP62 MTA2 STX12 PRDX6 KIF11 RRP12 HYPK CRELD2 HNRNPL DNAJA1 CRYBG2 SET IKBKE TSPAN17 TXNL4A TMC2 SLC43A3 RHOG ATP5PF FAHD1 UMPS NPM3 GBA1 AHSA1 PKMYT1 TKT ADAMTS1 MRPS18B SOCS3 PTGES2 CHD4 STRAP COASY CMPK2 TRPM5 MYRF TSLIG3A IL4I1 EFNB3 VMP1 SF3A1 SCD PPP2R2A TMEM170B NDUFAF8 TOMM40 ATRIP UBE2L6 NAPA FAM53C LCP1 CLDN4 CENPL CCDC86 ARK2C TTYH3 S1PR4 PSD3 CACNA1I PSMD4 MPO HADHA MIF CCT7 UFD1 NASP PAX1 CCDC51 STAT2 HNRNPK YKT6 HMGCS1 C19orf12 PGAM1 CHMP2A PPIH CR1 NFYC DBI XKR7 SLC7A1 MEIOSIN PTGER4 E2F1 PPP1R15A SMIM10L2A MRPS15 PABPC1L NAT10 NUTF2 AFG3L2 CAPZB TSPAN33 TOMM70 SQLE ANXA7 YPEL1 OBSCN TIMM50 ZNF672 LAMTOR1 IDH1 ATP1B3 HASPIN UTP14A ANXA6 IL2RG ALDH18A1 MRPL4 MRPS23 GPR152 HSP90AB1 RTRAF DMRT2 ARVCF SMC1A SNX8 HABP4 PIM3 NRROS GALNT2 LMNB1 EAF1 RPS19BP1 KICS2 B4GALT5 ICMT LRR1 SBK1 VDAC1 TIMM17A ILF2 CXCL10 CDK1 NDUFV1 THRAP3 RRP7A ATP5IF1 TPM3 SFMBT2 MSN UBE2L3 MBD3 ZNF593 MCM7 MORF4L2 DRC7 PRKCB IFI27 LZTS1 MAD2L1 CYC1 CCDC180 TRAPPC4 PHETA1 FUNDC2 PTMA RNF222 EFHD2 ABCF2 NME1-NME2 GRIK3 H2BC17 ADGRA1 MRPL32 SRRT PCLAF CPT1A RNASEH2A AICDA SOX12 RANGAP1 HMGB2 HMGN2 POLR2E MOV10 RCC2 CLCN2 TGM2 GINS2 EIF4H EFNB2 PIR MCM4 PRMT6 SEPHS1 NOL7 MREG RABL6 MRPL12 RALY MRPL10 LFNG MRPL51 CINP ACLY SLC1A4 CXCL9 CFAP44 FH POLR1G ANKRD23 DMAC2 DKC1 RABEPK PSMB3 ICAM1 HELB FUS PPAN-P2RY11 EBI3 SLC5A6 BCL2L14 PTPA PYCR2 GCC1 DDB1 SLC2A3 CCNA2 POLR3A PSMG1 DCHS1 WDR1 REXO4 HSPA8 LYSMD2 SEC61B FARSA NUSAP1 TRAF2 UBE2V1 AHCY PNP SHROOM4 NAA10 FOS TRAFD1 PDCD6 HAPLN3 PSMD12 UQCR10 LSM12 STEEP1 RNF112 SLAMF7 MYOZ3 MRPL17 SARS1 APOL1 DDR1 TIGD3 BSN TMEM98 CKS2 DNAAF8 RAC1 ACSBG1 MAPRE1 SNRPG COX7C PRXL2C ACAA2 LTA LETM1 CD38 XPNPEP1 TMEM41A SYT2 CCDC34 SLC52A2 ARPC5L MTFP1 MYD88 UBALD2 NHERF4 DDX60 EIF3M ISOC2 CALM3 ROMO1 NEIL2 TANC2 CISH RILPL2 MRPL23 MACROH2A1 CDC20 C1orf174 SRI KIF23 PSMA1 SEC23B CEP55 HM13 CDCA5 TOP1 HOXB9 PRORP NUP93 SEMA7A TTBK1 ATXN2L ITGA2B TXN2 N4BP1 OTUB1 DUSP2 PDK1 EIF3I STOM MARS1 HMBS TRAF4 POLD1 MDH2 IQSEC2 CCT8 AGFG2 NDUFA9 EIF2B5 RARS1 C11orf98 MVK SLC27A4 UBE2M G6PD MIF4GD ABLIM2 ULK3 ATG101 BAP1 C12orf42 PSMD9 RDH11 DNAJB11 MRPS33 CDCA8 CTSZ CCL3 TGIF1 LTBP2 MRM2 PLIN5 TRAF1 DYNLL1 TLE2 POLR2A XBP1 CLPP EIF2S1 SCARF2 KLF8 SCO2 SLC35B2 SPATS2L PELP1 SFXN1 FANCG FMN2 MFSD11 GINS4 NCAPG YJU2 ISL2 IFIT2 ADO FBXO31 TWF2 NDUFS5 DIAPH1 PLPPR2 PHPT1 ORC1 HERC6 HCLS1 LDLRAD4 RPL37A GYPC ATP5PB POP1 INPP5J NUP188 ARPC4 PAIP2B GPRC5A TGFBI RASD2 RFX5 ELAVL1 CLDN5 GRN POLR2D SUCLG1 SERPING1 TIPIN PRDX1 IFITM1 MAFG CLMB PSMB1 MEGF6 BHLHE40 FECH ARMC6 ACADVL DHX8 NR4A1 HELZ2 MCM3 PLEKHG6 HSPBP1 HSPA14 SRP19 C12orf75 ADORA1 CACNA1F PCK2 RIPK1 SIGLEC8 JPT2 SRGAP1 PLAGL2 PALM2AKAP2 RGS16 CAMK2B PPL COX6B1 NMT1 MCCC2 PTCH2 ARPC5 HNRNPA1 LRRC15 NSDHL L3MBTL2 SCN2B SF3B4 CD83 ATP6V1C2 B3GAT1 KCNJ9 WTIP DDX56 RHOA TICAM1 HSD17B10 CSTF2 FCRL1 UBE2Z BUD23 SEMA5A ISG15 CHAF1B ZMYND10 PDGFA DTD1 COL27A1 ATP6V1A PITPNM2 COX17 PAICS SHCBP1 TP53BP2 RRP9 PFDN2 RNF31 CRHR2 NAMPT NEDD8-MDP1 DDX21 ETFB NIP7 CYP2D7 GAR1 MRPL37 GTF2E2 DMTN GET3 SUPT4H1 TMEM140 SF3B3 EDEM1 CCDC124 RHEBL1 CIDEB ENAM NEDD8 RUBCN CTSA HDAC4 SLC35A4 HNRNPAB BAK1 LRRC14B CENPO PDCD5 DUSP5 MVP RAPGEF3 UBC TNPO2 PSMB5 DLGAP2 FDFT1 GSTP1 GPATCH4 CROCC2 APBA2 UQCRQ EIF3G IFI30 RAI14 MYCBP COA4 UTP4 USP18 DCAF11 RPL7L1 NNAT MRPS7 H2BC12 PSME1 WARS1 TRIM72 PIP5K1A PSMA6 OGFOD1 LASP1NB H2BC18 RGL1 ASIC1 ELOC CCDC9 BUB1 ERCC1 LAP3 COX5B ZDHHC12 RPF1 RRP1 H2BC11 SLC24A4 MRPS35 CCL2 TLR7 GRSF1 DHX33 CLPB CTSH SMS SURF4 PDAP1 DNAJC7 NDUFB9 DARS2 FASTKD5 HIVEP3 LYN PSMD11 GNL3 ATP2A2 GLRX LITAF RAD51AP1 DNMT3L DTX3L TIMM44 BPHL FARSB LDLR DPH2 CXXC1 ISG20 PELO SEM1 SRGN PDCD11 TUBA4A TTC21A TNFSF10 ECD LRP1 B3GNT2 RCC1L MX2 SEMA3B H2BC10 RASA3 GORASP2 KIF22 CDCA2 SLC22A12 KLF7 GRWD1 HNRNPC PSMB10 CMTM6 BCL3 BAIAP3 GPR35 RNF4 NME1 KPNA2 SLC22A23 BIRC5 TEX2 MYBBP1A SSR3 CDC123 NOP56 CHCHD1 L2HGDH AK2 TUBB ATF3 H2BC13 CLPTM1L TCEAL3 CCND2 SLX9 CHP1 ZNF669 ABCF1 RAB4B IDH3A SRP68 YIF1A VDAC2 MRPL13 SIGLEC14 POLR2K QNG1 ISOC1 CBR1 MRTO4 CARD11 PRPF31 SLC39A1 SCNM1 RPUSD4 TACC3 ELMO1 MRPS18A ADAMTS2 POLA2 AK5 GATAD2A SLC4A2 HAT1 GNG5 TBKBP1 EEF1E1 NME2 GAL3ST4 JMJD7-PLA2G4B LMTK1 H4C3 HNRNPA1L3 GPI CDH26 DCAF7 CCDC187 VAMP8 HSPE1 CCR7 MTHFD2 AAR2 EWSR1 BCL2L1 MFSD2A ATP5MF GSR INTS14 PHTF1 HMG20B UBE2Q1 AKT2 DRAM1 SLFN5 LPXN LGALS9 POMP NHP2 THOP1 PSMB4 NFKB1 ZNF860 KIF2C NSUN2 HMGXB4 CHSY1 ARID5A COX8A ACTN4 PFAS GFI1 IRAG1 BASP1 C22orf39 NOLC1 FAM222A FBXO6 PDCL3 EFTUD2 COPE KAZN DNAJA2 IRF9 CENPN TDRD7 PIK3AP1 SNRPD2 UBE2S ATP5PD EIF3B NOC4L TK1 DUOX2 TNFSF13B MRPL22 RAC2 SSRP1 PAPLN CAPRIN1 RAP1GAP2 PSME3 THEMIS2 PSAT1 UBQLN1 PHF11 TXNL4B PRR11 MLH1 TOMM22 SRPRB IFRD2 NRXN2 PKP3 STIMATE NPM1 MCM2 PLEKHB2 NUDT5 PFKP H2AC11 CCT3 VSIG10 BACC1 WDR46 HK1 PSMA5 RBFOX3 PRDX3 GNB1 ARPC1B BZW2 ATP5MF-PTCD1 H2BC9 EDC4 TNIP1 CCT5 G3BP1 RYR2 ALPK1 COX5A ZDHHC19 ACTG1 DDOST GPN3 MRPS2 RAB5C IRF8 PIN1 SNX12 C13orf46 CLIC1 SMG7 RIC8A ADSL H2BC15 CFAP46 RASSF6 SMPDL3B SLC39A14 ANKRD34A SDHB TTLL12 MTURN TNFRSF18 COL17A1 SPRYD3 RNF40 H1-5 MGLL NFKBIE COA6 WDR27 EMC7 H4C8 PSMB8 SEC24C RUNX3 CFLAR FBL H2AC12 AATF TYMS PSMC5 SLFN13 EGR2 UNC13A PRKAG1 HERC5 SMIM12 RSL1D1 STAU1 IRX2 CDC42BPG CREB3 RRS1 SMARCD2 SEPHS2 H2AX RPL28 SLFN12L HSPA4 BATF2 SUMO2 IRF5 IRF2 RFESD PEA15 LRRC46 RARA PSMC4 H3C10 ALAS1 DHX37 CACYBP KCNA2 POLR2G SEMA3G UBTD2 PDIA4 POLD3 NDUFB7 LIMA1 MMP14 DNAH9 TRPV6 ZNF317 RRM2 ZNF205 HDGF SLC29A1 H4C9 CTPS1 PPM1G RMDN3 WSB2 TXN PLXND1 CCNB2 IFITM3 YWHAE TPX2 MCL1 NXPH4 SLC16A11 GTF3C6 MAP7D1 IDO1 RPLP0 CCNB1 PRDX4 MTCL1 DNAJC8 NDUFA8 PRSS51 DHCR7 HCFC1 SEC61G ORC6 PCBP1 RSAD2 NR4A3 ARL2 DKKL1 CIAPIN1 MRPL38 WBP11 CARNS1 MUC4 MVD STAT5A DNAH14 TSPAN14 CDV3 IFI35 PPP2CA CDKN1A FASN H4C4 TAS1R2 LDHA SPC24 H2BC14 MYBL2 TP53 XRCC5 RPF2 LMNA TUBA1C STAT4 NAXE OSTC ACAT2 NDUFV2 RTCB NDUFB11 XPO5 CIT PARP1 GK NDUFA2 RUVBL1 RNH1 LRP8 LASP1 SLITRK5 CFAP73 IL2RB RASSF5 RFTN1 DDX49 EN1 TTF2 ATP5MC1 H4C1 LDHB GFUS MKI67 TRAF7 MYDGF BOP1 STAT3 SEC61A1 BUD31 HOXC6 TIMCC DAXX MAN2A2 GTSE1 PCCB LCN10 SLC25A3 MAIP1 HSPE1-MOB4 SPAG5 GPKOW JTB PRMT5 TMEM70 GHITM PKM MAPKAPK3 MAPKAPK2 ATPAF1 FTSJ1 GID8 COQ10B USP5 RPN1 POLR1H CABLES1 ADH5 HARS1 SECTM1 MRPL15 CAMK2N1 STT3A VAMP5 SAMHD1 BUB1B OSBPL10 AP2A1 H1-2 ACSL1 CDC45 COQ3 FRMPD3 SDF2L1 YWHAH CDT1 SF3A3 COMMD4 OAS1 H2BC3 SF3B6 GARIN5B TMCC3 DTYMK ERAL1 GRB2 HIGD1A GARS1 TRIM5 ERH SLC25A39 MTHFD1 TIMM8B GALNT9 SYDE1 PSMD3 BSG CD320 OXTR LAMB2 SNRPF MAP4 POLR1E PPP1R3E SP110 TREX1 AURKAIP1 KIFC1 TNNT3 CLDN15 ELAC2 CCT2 SRSF2 MRPL36 CPLX2 CCDC154 CDK2 GM2A TXNRD1 UBE2T
Column: Data_Sheet_1.xlsx-IRBCwt_URBCwt-Data_set_S1_Gene_identified_by_RNA_sequencing_significantly_upregulated_and_downregulated_in_iRBCs-WT_compared_to_uRBCs-WT_cut-off_fold_change_0_5
Caption: genes downregulated when comparing iRBC-var with uRBC-var, P < 0.05 (Figure 5B, top and **Supplementary Data set S1**)  Click here for additional data file

Genes (2003): H2AC21 ADAMTS8 RANBP1 KLF2 PSMA4 PRPF19 IPPK EFNB3 ADO NR4A2 SLC27A4 DUSP2 UBAP2L CHMP1A ATAD3A DCHS2 ARK2C SEMA7A EMC7 NCAPH PDCD11 MRPL36 TALDO1 SOD2 CLN6 UQCR11 IFI27 RINL ZNF490 SLC39A7 ATP6V1G2 TMEM41A CCNB2 DUT CLPTM1L MYD88 SLC25A5 NR1H2 MYRF MTCL1 HAT1 NFKBIA DAZAP1 MRPS33 ISG20 GUK1 TXNRD1 TMEM208 HOXB9 STRAP C12orf42 MLX STT3A ARF3 IFIT3 ECD DNAH14 ATIC DLST PARK7 NETO2 LETM1 TAF13 MYC EPPK1 KCNH2 SRGN GLA MUC4 PSMD12 OXTR TOMM70 SFPQ AIMP2 TSFM DAD1 COMMD4 WDR12 TRIM22 IFITM2 CARD11 PTPN1 DMRT2 HSH2D UBE2T ARPC5L PGLS SLCO2A1 ETFB IFI44 CHCHD10 APEX1 ROMO1 SNRPA1 CAMK2N1 MAPKAPK3 PDCL3 MRPS22 TNFSF13B XAF1 FGF17 LTAP1 CTNNBL1 YWHAQ PSMD4 CILP PSMB10 C1QBP PRSS51 PLPPR2 CTSF SNRPF TTLL12 HDGF EFCAB6 SNRPD1 CDCA5 METTL1 OASL ZNF672 PEDS1-UBE2V1 SEC61A1 KICS2 DNAJB11 CTSL XRCC6 USP10 MTURN ACAT2 BACC1 FOXP4 PDCD6 PPAN PPP1R15A C12orf75 CORO1A RAB11FIP1 PSMA2 PHB1 DCPS PSMD9 FAM43A JPT2 DESI1 IL2RG NDUFB10 IDH2 RIPK1 HSPA9 CDCA7 MRPL4 CNP SLC6A16 NUP62 H2BC7 CD274 RAB5IF RPS19BP1 NDUFAB1 RNASEH1 SLC35B2 SLC29A1 EBNA1BP2 TIPIN CLP1 IFI6 PSMC3 MAN2A2 CUBN H4C1 DUOX2 TIMM8B NPLOC4 HM13 PPA1 ETF1 SF3B4 RAB4B EIF2B2 HNRNPAB IFIT2 HDLBP ELAC2 NFKBIZ TANC2 ATP5MK NFAM1 AHRR ANXA6 ACO2 GTF2E2 LYN TRIB2 NABP2 PRORP POP1 CSNK1G1 BCL2L14 FKBP5 PTGES3 H3C13 SCCPDH MRTO4 DUSP5 ABLIM2 ZCCHC18 SEC61B PRMT1 OGDH SEC61G ITGAL NDUFS5 TMED2 KLF7 IPO4 GYPC CIMAP1B ANKFY1 RUVBL2 VWA3A CACYBP RUNX3 MTA2 L3MBTL2 FUNDC2 RAB37 NUBP1 PPM1G AURKAIP1 RECQL4 HSPA8 CDR2L HMGN2 SNRPB2 UBA1 HSPE1 AKT2 PSMD2 H3C12 DOHH CCDC124 DHX37 SRRT CREB3 ZMAT2 MRPL10 CACNA1A IMMT CCT4 GTSE1 LARS2 TEDC1 VWA1 SLC16A1 RAB7A TFRC SEPHS2 OBSCN NIPA2 LANCL2 YBX1 NDUFV1 IDH3A GRSF1 ATP5MC3 COPE PHF11 PKDREJ RTL1 NCAPG ACTR1A SCO2 SERPINB9 LIMK1 CHAC1 RRP7A DHX58 CHD4 MCL1 C4orf46 EBI3 FNBP1 DDOST TRIM25 POLR1H STAT5A CRELD2 COA7 TLE2 CPT1A NME1-NME2 TUBA1C CFLAR SMARCD2 RAB8A ATP5MJ XRCC5 SNRPD2 CDC20 CAPNS1 SPRYD3 SNRNP40 CD83 SPATS2L CCDC9 PRX SPOCK2 TRIM26 APOBEC3G H2BC18 CCT3 BCL7B EIF3CL MYOZ3 BCL3 H2BC3 CACNA2D2 WDR76 PRR13 CEP55 KPNB1 STX4 HSP90AB1 HELLS HSPD1 NSUN2 UFD1 INTS14 MVK EIF4A3 IGBP1 GPR152 BANF1 PLEK TIMM13 GLE1 ERAL1 IRAK1 FCRL2 EFTUD2 SLFN13 RPF1 CFAP298 PDIA4 LONP1 ZNFX1 VSIG10 TTC21A CFAP73 DNAH9 KIF22 PAX2 SANBR PTPA CNDP2 LTA ITGA2B SIGLEC14 SPOP PDIA3 MRPS15 RGS16 MAN1C1 MYL12B UQCRH HERC6 STIMATE SNX12 MRPS17 MICB TNPO2 AICDA NRBP1 MCCC2 COL17A1 C11orf98 WDR18 EMC6 ATP2B2 HNRNPA1L3 TFDP1 TXNDC5 RASSF6 ACTN4 EIF3G PGAM1 TSLIG3A RPA2 GHITM SCX MYDGF PLEKHG6 CCT2 HMGXB4 MLEC FADD RAB1B GTPBP4 CLUH TNRC6C SLC7A1 MYOD1 EIF4G1 LMNA TCF19 SRPRA CDK4 RBCK1 SRP19 ATP5F1B ADGRB2 SEC14L5 IKBKE NPM3 RYR2 RAC2 NDUFB3 LRP8 KARS1 TOMM5 RIPK2 ARF1 SSBP1 CALD1 HAPLN3 MRPL58 GNB1 DYNC2H1 AIFM1 BLTP2 PIK3AP1 EDEM1 NFKBIB FASN CLCN2 CTLA4 CLMB PLAAT4 NINJ1 BOLA3 LRRC7 LRR1 ATF5 MYLK RPL37A H4C8 DPH2 CIDEB KLF6 MCUR1 PTMS LAMTOR1 IARS1 PSMB2 GINS2 PAICS FKBP11 TRAF2 UBE2S PTGES2 RNF213 CDC45 SLC17A7 NAA20 PTPN7 PFDN2 RSL1D1 HAX1 GARIN5B CHST12 KLF8 INPP5B BCL2L11 MVD NXPH4 TUBA4A SNX20 SEC24C XKR7 STAU1 EIF3B TYMP NDC1 TLR4 JAK3 YJU2 SDE2 KIF23 SLC30A2 HERC5 DMAC2 HMOX2 AAR2 NASP EIF2B5 PPP1R3E CANT1 ATP5MF RBM42 DNPH1 ATRIP GAR1 EGR2 GNG5 AARS1 CCT6A PGAP1 KCNB1 PSMA1 WSB2 LRRC15 PPRC1 PARP12 CHRNA4 TWF2 CHCHD2 PSD4 NCAPD2 TNIP1 LDHA MRPS2 HJURP DDX56 CXCL8 PEA15 MSRB1 CDC42BPG CDHR1 LPXN PRDX3 BATF2 NAXE OAS3 CACNA1I RRP1B NCOA4 UBE2Z JPH2 VCP CXCL10 UBE2L6 HIGD1A FCRL1 FRMPD3 SMS BST2 MEA1 PTCH2 TSSC4 UNC13A HCFC1 ATP5PB TMCC3 RASGRP2 ENSA LRRC46 GDPD2 DKKL1 DCTPP1 DIAPH1 DNAJA1 NEMP1 ARHGEF18 RARS1 PKNOX2 GSTO1 ZNF205 PGAM5 E2F1 LRP1 MVP PSMB3 PUF60 SLC18A3 PPP1R16B NRROS MRPL16 PSMB7 ATG3 ARF4 CHSY1 PRRG4 PTGER4 H2BC12 EWSR1 CAMK2B POLE3 MLH1 CDCA8 SNX8 RPL28 SYT2 GRB2 DNAJC7 OCIAD2 ATP5PF ZNF593 RTCB MCM7 RRP9 KIFC1 MFN2 MAP3K8 CCL4 LPIN2 CRHR2 ADPRS RXFP4 LBHD1 DTX3L H2AC13 TARS2 HABP4 SLFN5 OR2I1 PPP1R7 LAMB2 ARHGAP11A ASH2L MUC5B ADH5 GART TUBG1 PSAT1 KHSRP SLC25A3 SEPTIN2 BATF PMF1 IMPDH2 SUPT4H1 RCC1 OTUB1 NEDD8 BAG1 PRDX6 GARS1 PSMC1 MRPL33 THOP1 STMN1 DDIT4 TOMM22 TXN2 RPL22L1 DHCR24 MXD3 TCTN3 NDUFV2 AP2B1 NEDD8-MDP1 CFL1 TSPAN14 SRA1 IRS2 APBA2 INCENP CALR INPP5J AHSA1 PFN1 TPI1 SFXN1 GATAD2A SPAG5 CHRAC1 DDR1 ODF2 COX17 PDHA1 GPATCH4 NOP16 LAG3 CACNA1F ARHGEF4 DPEP2 ACLY CROCC2 BUD23 TEX2 CLDN5 RALY RRP1 NUSAP1 CADPS PPIH RRP12 SPC24 DDX39A ISL2 MRPL28 PSMD1 GIPC3 YARS1 SERBP1 B4GALT5 DTYMK HNRNPL ATP2A2 HMGB2 ARID5A UTP11 CARM1 JTB NOC2L STIL COX6B1 TACC3 SF3B6 PARP10 MYH9 IRF2 HADHA BRCA1 GRWD1 C17orf58 LGR4 SNRPC DNAAF8 NFE2L1 ARPC5 DNAJC9 VMA12 BUB1B VDAC3 MMP14 DHX8 MACC1 AGFG2 KNOP1 AMIGO1 ADGRE5 TRPM5 DCAF11 NXT1 NAPA MRPL23 CEBPB ANKRD33B MAP4 HMBS CSTF2 SSR3 KDM4A CACFD1 CAP1 ATP6V1A SKA1 NDUFB9 UNC93B1 AK5 ECE1 MTCH2 MICU1 PDCD5 HNRNPM TMEM114 NPTX1 DDX27 U2AF2 PLEKHO1 KAZALD1 GK EIF6 ATP5F1A MCM5 DNAJC8 QNG1 GCN1 BSN MST1 SMPDL3B UBE2Q1 HMG20B BIRC5 DCHS1 RCC1L GNL3 RAI14 E2F4 TARS1 CLPB TRIM14 STIP1 SF3B5 IRF7 PRPF4 PFKP KIFC3 TTF2 RARA TMC2 G3BP1 M6PR TDRD7 NACC1 PAX1 SDK2 GRIPAP1 UBC RAD51 PABPC1L PLPPR3 RFC4 HMGCS1 NELFE CMTM6 TGIF1 GAL3ST4 LRRC42 CCND2 AP1B1 COX5B NSDHL XPNPEP1 PPP4C LSM4 TMX2 ACSBG1 SF3A1 PFAS C22orf39 COX10 PKM RRP36 SUCLG1 SUPT5H MBD3 ATP5F1D TRIM21 ATP5PD FBXO7 ATF3 CAPRIN1 DHCR7 TXNL1 NDUFB11 SLC3A2 THEMIS2 MSN COPS3 RIC8A FTL TIMM23 ENO1 G6PD TBKBP1 N4BP3 CFAP57 APEX2 H4C11 AP2A1 CREM MRPL9 PPP2CA COL7A1 CARS1 MCM3 PRDM8 ABCF1 GRPEL1 ECPAS TP53 ATP1B3 GET3 HIVEP3 ARID3A NOS3 NT5C1B-RDH14 PRDX4 FBLN2 MLF2 TONSL WTIP DLGAP2 EIF3I KNSTRN SRP68 TMSB4X ABCA7 NOLC1 KIF4A ESRRA FASTKD5 BUB1 RFX5 EPHB3 PRELID1 RCC2 MRPL22 MDH2 NPM1 RAD51AP1 MFSD2A SEM1 CAPZB PIR IMP4 PELP1 MPO HSPE1-MOB4 MTFP1 ICMT OSBPL10 MRPS16 FCGRT SLC35A4 PRKCB MRPL32 PSMG1 COXFA4 PSMA3 DDX60 CIAPIN1 TIMM50 LMAN2 ACTG1 ZCCHC2 YKT6 PCNA BZW2 CUEDC2 PNPT1 CTNS FKBP4 PUS7 HARS1 PAIP2B PREB SAT1 YIPF2 SSRP1 HMGA1 SLC43A3 FKBP1A MRPL15 VDAC2 TSPAN17 COQ3 HMGN1 CABLES1 TXN H2AC16 ALYREF HCLS1 RAVER1 SLCO4A1 DAPK3 VARS1 TMED3 COX6C NAT10 GSR TMEM140 CLIC1 TRIM72 EZH2 COPG1 LMTK1 ARHGAP31 IFI44L PEF1 GCC1 NUP188 ACAA2 SIRPA SNRPA YPEL1 FCF1 B3GNT2 TICRR PTBP1 ADAR SLC39A14 PHF19 ARVCF OSTC RGS2 PSMD14 PAPLN RAN CCDC180 ASF1B PCLAF MAIP1 FANCG TP53BP2 ORC1 ERVK3-1 SPEG H1-5 MED24 FTSJ1 GPR179 PYCR2 NANS PSMA7 PRSS36 SCD RNF112 SNRPG PSMC5 NIP7 MIF4GD GTF3C6 GTPBP1 EARS2 UBR7 POLR2J IFI30 H3C10 DDX49 SLC71A1 MCM10 EMC8 HOXC6 CYP2D7 CCL2 VMP1 RAC1 CLPP NR4A1 LUZP1 KLHL14 SBK1 ELFN2 PSD3 GFUS SGSM1 CDK2 UCK2 PELO SHFL EXO1 ZYX DBH FIBP AFG3L2 H1-4 PRXL2C ADCY5 H2AZ1 MCM6 MAD2L1 ERCC1 ELOA EMID1 PSMB1 KCNAB3 ACADVL PTMA OTP KHDRBS1 TYMS ZMYND10 RANGAP1 RGS10 LMNB2 TPX2 FH RASD2 ADORA1 EHD4 STOM RMDN3 SLC24A4 HTT NMT1 PIN1 DNMT1 SPON1 GRINA DUSP10 ELMO1 LGALS9 ATP6V1C2 FRMD1 FBXO31 ARHGDIA HLA-A PARP9 SLC7A5 CDK1 ICAM1 SLC5A6 SP110 SFMBT2 CENPX BHLHE40 ALAS1 TRPV6 CR1 CLDN4 DKC1 LSM5 GMNN CRIP2 MAPKAPK2 TLR7 FAM53C CANX CDH26 CENPN STOML2 MAPK1IP1L COQ10B LARP1 PSMC3IP GRIK3 PITPNM2 TREX2 TCP1 CIAO2B SLC22A12 RAB5C NDUFA9 COL13A1 RNPS1 FABP5 UQCRQ DIAPH3 MANF CGAS IDO1 TMEM170B TARBP2 ENAM ADAM11 MRPS12 LRRC59 H2AC12 SURF4 IDH3B PSMD8 SLC39A1 GNL2 TIMM17A PCCB DRC7 TSR1 PSME2 SLITRK5 AK2 CSGALNACT1 PRDM1 BAIAP3 PSME3 GLRX PSMD7 PMF1-BGLAP MELK EFHD2 PHYHIP UBFD1 PPAN-P2RY11 NRXN2 TAS1R2 EN1 PCBP1 PPP1R8 ADAMTS1 AKR1A1 PRKAG1 PKP3 DYNLL1 NUTF2 KATNBL1 ARMC6 PHF23 SRF UBE2L3 OAS1 TIMM44 SPMAP2 NOC4L PPP5C CDCA2 ARPC4-TTLL3 KIF26A CDC6 GFI1 USP18 GPN3 RASSF5 ACTR3 APRT MX1 H2BC14 FAHD1 NSMCE2 HSPA5 BASP1 POLQ DNAJB13 PLIN5 GOT2 TTYH3 MRPL21 RRM1 RILPL2 HYPK GNS H2BC9 CLSPN LY6E YIF1A MCM2 SZRD1 TUBA1B GPR35 PALM2AKAP2 CD320 SQSTM1 UQCR10 NCF2 TPM3 WARS1 IFIT1 PQBP1 MACROH2A1 SUMO2 SIGLEC8 MRPS18B CBX6 CXXC1 FTSJ3 DARS2 TRAF7 MRPL11 UBTD2 CIT MARS1 ECSIT SKA3 RDH11 CDK5R1 IRF9 IDH3G PROM2 CARNS1 PKMYT1 DRAM1 ALDH18A1 NUP93 SHROOM4 EIF4H H2BC17 TAP1 ISOC1 HNRNPA1 IFIH1 SECTM1 MRPL37 COA4 CCNE1 GTF2F1 WDR27 KPNA2 TNFSF10 IRX2 CSNK2B TMEM70 RASA3 RTRAF CCDC51 SQLE SLBP PGD GRN PTTG1 PRPF31 LIMA1 HELZ2 ARL2 CYB5B FBXO6 FARSB PRMT6 VAMP5 UBE2V1 SHD KCNJ9 TIMELESS ZNF669 BARHL1 SARS1 H3C7 RPLP0 IQSEC2 PSMB8 MLKL LCP1 TNFRSF18 ORC6 ACSL1 CHST11 BLMH EIF2B1 GPRC5A MRPS18A PAX6 DHX33 PSMA5 GALNT9 RRM2 FLNB C1orf174 LAMP3 LZTS1 TPM4 DNAJA4 SCN2B POLR2D WDR83 MREG NDUFA8 SRSF1 PCK2 CHMP2A PHETA1 HSPBP1 PLEKHB2 NDUFA6 CLTA ANP32A BLVRA CISH UTP4 ANP32B SERPING1 PGRMC1 EDC4 CDC25A SLX9 THRAP3 ATP5MC1 TUFM IRF4 PPIA PRC1 SLC4A2 H2AC11 CFAP44 RHOA SLC25A39 DTL PRR11 CYP51A1 POLD3 TSC22D4 MYL12A NUCLEOLIN RNH1 LITAF SMC1A RUBCN ADRM1 RUVBL1 HELB SPC25 ZNF317 MLST8 FEM1A NUDC FBL CYC1 CCR7 PIGX NDUFAF8 POLR2A SNURF ALDOA IFITM3 CDT1 ARPC1B ATP6V0D1 IFRD2 UBB BCL2A1 SET IDH1 SENP3 ADGRA1 IRF8 PYCR1 PDIA6 TGFBI PPT1 SLC6A20 ZDHHC12 GRID2IP XPO5 IRF5 PSMD10 COPA BCAR3 SRSF2 SLFN12L DBI H2AC14 NOP14 H4C9 IRAG1 STAB1 B3GAT1 NFYC HNRNPK PPP1R14B RFESD IL10RB GLRX3 NUP205 PPIF CMPK2 UBALD2 H2AC17 YWHAG RAPGEF3 MTHFD1 SEMA3B MPLKIP CTPS1 ZNF860 TNFRSF4 EPSTI1 TBC1D10B CDKN1A SLC1A5 POGLUT3 PNP CTSZ TARS3 TMED9 RSPH6A IGF1R PPL PPIL1 GSTK1 STARD9 MYBL2 NME2 SNU13 RAD23A DIABLO SHCBP1 EIF5A MDH1 PRPS2 AHCY GINS4 S1PR4 MRPL17 NFKB1 H4C13 DTD1 NKX6-2 SQOR NAA10 ATPAF1 VDAC1 SMIM30 CCNB1 ENTPD1 HSD17B10 MFSD11 DDX21 MYL6 DBNDD1 NME1 LDLR MTMR14 DUSP4 AP3D1 IFI35 EIF3M FAM222A USP5 POP4 SOCS3 LYPLA2 PIM2 TCEAL3 PTGES3L-AARSD1 NT5C3A CENPO LCN10 REXO4 GM2A RBM3 WBP11 SMIM12 NUDT5 POLD1 PLXND1 GPKOW H3C11 UHRF1 FDFT1 AGPAT3 BCL2L1 VASP SIGMAR1 PSMB6 DPP3 SF3B2 TNNT3 N4BP1 PSMB5 ANAPC11 MGLL CHCHD4 RFTN1 NR4A3 SLC16A11 RPIA TIGD3 MYCBP LAP3 MRPL12 COQ5 BSG DDX41 SEPHS1 CCDC71L PNPO ME2 CMTR1 NUCB1 PSMC2 LMNB1 MRPS7 PARP1 HASPIN IL4I1 HSPA4 CRYM COX7A2 ESCO2 CCDC154 KIF2C CTSH RGS1 THOC6 NDUFB4 TOP1 PPP2R2A GALNT2 MEGF6 COASY URGCP-MRPS24 ATP6V1E1 CLDN15 TAP2 IER5L SNRPB FUS DNMT3L GPI TIMCC SLC41A2 CBR1 RHEBL1 UBQLN1 ZDHHC19 ULK3 TRIM5 APOL1 CCT5 PES1 SLC22A23 AAGAB SYNGR2 RNF40 MAFG SRGAP1 NUDT1 PDAP1 PDK1 URM1 CXCL9 KAZN SLAMF7 ZNF598 IL15RA MRPL24 GORASP2 GAPDH SYDE1 NFKBIE KCNAB2 DAXX ZMIZ1 UQCRC1 NOP2 WDR46 HK1 NONO NDUFA2 PDE4B FERMT3 COL27A1 FOS TUBB4B NDUFS6 CCDC34 HYOU1 WDR1 TNIP2 RAP1GAP2 STEEP1 TRAP1 SEMA3G CHMP5 TXNL4B KIF20A NEK2 ZWINT SLC1A4 MRPL40 STX11 TRAPPC1 H4C4 STAT4 SF3A3 CHMP4A MTHFD1L NHERF4 APOBEC3C ELF4 RBFOX3 PLSCR1 FEN1 ILF2 TMEM109 PRIM2 YWHAH ZPR1 RACGAP1 STX12 SRPRB ERH STAT6 H2BC5 COX7C POLR2E CRYBG2 PSMB4 TMOD4 ELL RFC2 UBE2M FANCI CTSA SLC25A19 ZWILCH HNRNPA2B1 POLR1G MKI67 EFEMP2 ATG101 CERK BPHL ANKRD23 PIP5K1A MRM2 ANXA7 MRPS23 TICAM1 VAMP8 CPSF3 ATXN2L MYT1L H4C3 KIF11 H2AX GINS1 MT2A TRIB1 BATF3 TGM2 MAPRE1 H2BC13 CENPU POLDIP2 SNRPE CHCHD3 PHPT1 MX2 LDLRAD4 RSAD2 RNF4 SAE1 PIM3 RPN1 IL12RB2 L2HGDH IL2RB ETFA UQCRFS1 DMTN HNRNPD DCAF7 RPL12 TOR3A EIF2AK2 EFR3B KCNH8 RABEPK SF3B3 TTBK1 SRD5A3 SLC6A13 IFT172 DRAP1 RNF31 CYRIB BTF3 TBX21 PSMA6 CHAF1A ANKRD34A AP4S1 CORO2B SDF2L1 OGFOD1 CCL3 MRPL51 C19orf12 TNF UBE2C BCL11B ILF3 RABL6 MAP7D1 SEC23B PSME1 RELB AGRN UMPS H2BC4 H2BC10 H2AC4 TEAD2 PSMD13 DDB1 HINT2 OAS2 SRM NCAPG2 RNASEH2A SMIM10L2A HDAC4 GTF2H3 CHEK1 TOMM40 CKS2 IFITM1 GLDC FUT1 SRI DNAJA2 EAF1 LSM12 CALM3 PGK1 PRDM6 CCT7 BAK1 LTBP2 LYAR CHAF1B CAD MCM4 SYT7 CCDC86 EIF2S1 TUBB DDX54 MSMO1 YWHAE TIMM10 ARPC4 CCL4L2 BID TBCA TRAF1 EEF1E1 SORCS1 GID8 LFNG MIEF1 GGCT E2F3 GSS TRAF4 CHP1 ATXN10 CENPL AMBRA1 PSMC4 PSMD11 RRS1 PLIN3 GBA1 RBM8A ATP5MF-PTCD1 CPLX2 ADSL STAT3 CCDC187 TOMM34 SOCS1 STAT2 METTL13 TXNL4A MND1 ACOX1 TXLNA SLC52A2 EFNB2 RHOG TIMM21 CINP PSMD3 LDHB TKT POLR1A ATP5F1E RAP1GAP CD38 LYSMD2 ELAVL1 PPP6R1 AGAP1 MRPL13 CHCHD1 NHP2 SAFB FDPS VOPP1 POMP NOP56 KEAP1 LAMTOR2 MOV10 RPL7L1 PITPNM3 H4C12 RTP4 HPRT1 CFAP46 PRDX1 FECH PARP3 MRPS24 FOXM1 BUD31 TNFAIP3 AATF FMN2 COA6 RGL1 KCNT1 BAP1 IP6K2 H2BC11 NRBF2 ISG15 HNRNPF CCNA2 CFAP65 SDHB TREX1 ASIC1 TRIM28 PML C13orf46 ZC3H7B CYCS TRAPPC4 SCNM1 CDV3 PSMF1 EEPD1 CXCR3 CASP7 CDC26 PPIB ARPC2 HNRNPC NAMPT COX6A1 LASP1 BOP1 HSPA14 POLR2G NOL7 CASP3 MORF4L2 ISOC2 ATP5IF1 ABCF2 PDE12 EPOP PPM1K SLC38A5 ABCG1 CNNM3 PLK1 NOB1 DERL3 PFDN6 NOP9 LASP1NB DLAT RPF2 TRAFD1 MEIOSIN ACTB MASTL H2BC15 COX8A SNF8 ODC1 CS COX5A TLN1 POLR1E PRMT5 NNAT MIF POLA2 DPF3 DNAJB6 SMG7 RAB29 P4HB COMP GNL3L ELOC MRPL38 GSTP1 GPRASP1 SLC2A3 LGALS3BP NMI RPUSD4 TK1 POLR2K SLC25A20 FARSA GYS1 LRRC41 MYBBP1A HIP1R AURKB EXD3 PDGFA TSPAN33 ADAMTS2 EML6 SAMHD1 MTHFD2 XBP1 H3C8 CCT8 H1-2 PA2G4 SLC71A2 GEMIN5 PHTF1 CISD2 OLA1 ALPK1 NFKB2 CFAP298-TCP10L SUMO1 BCAT1 PLAGL2 MMACHC ETV6 POLR3A RCN1 YEATS2 PHB2 CDC123 SOX11 SND1 CDH23 WDR62 EIF4A1 CTSD PRDX5 UTP14A MRPS35 JMJD7-PLA2G4B SCARF2 NFIL3 PRKCD NDUFB7 RPL26L1 ENDOD1 HRC
Column: Data_Sheet_1.xlsx-IRBCvar_URBCvar-Data_set_S1_Gene_identified_by_RNA_sequencing_significantly_upregulated_and_downregulated_in_iRBCs-var_compared_to_uRBCs-var_cut-off_fold_change_0_5
Caption: genes downregulated when comparing iRBC-var with uRBC-var, P < 0.05 (Figure 5B, top and **Supplementary Data set S1**)  Click here for additional data file

Genes (11): MIF ACTB MYC CXCL8 GAPDH ICAM1 IFNA1 NFKB2 CXCL10 CR1 IL10
Column: fimmu-11-575103.nxml--RT-_q_PCR_primers
Caption: MIF (Abcam), CR1 (Abcam), ICAM1 (Abcam), and ACTB (Santa Cruz Biotechnology), as described in **Table 3**  List of antibodies and relative dilutions used for Western blotNFKB2CXCL10MIFCR1ICAM1ACTB

Genes (6): ACTB CXCL10 CR1 ICAM1 MIF NFKB2
Column: fimmu-11-575103.nxml--Primary_antibody
Caption: MIF (Abcam), CR1 (Abcam), ICAM1 (Abcam), and ACTB (Santa Cruz Biotechnology), as described in **Table 3**  List of antibodies and relative dilutions used for Western blotNFKB2CXCL10MIFCR1ICAM1ACTB

Paper: PMC7573158
